Paper: PMC12816855
Gene lists read by software from the paper's tables and supplementary files (Rummagene). Names were converted to human gene symbols, whatever the organism studied; row order is not kept.

Column: mmc1.docx-2-Target_symbol
Genes (30): AGRN, B4GALNT4, CCNB1, CENPF, CENPN, COL1A1, COL1A2, CSE1L, DDX21, E2F3, ISYNA1, LRP8, MAD2L1, MCM4, MCM7, MELTF, MYO1B, OAS2, PCSK9, PLPPR4, PODXL, PRKDC, PROSER1, RAB3B, SKA1, SLC1A5, TMEM63A, TNFRSF10B, UNC13A, VCAN

Column: mmc1.docx-2-Target_ensembl
Genes (31): AGRN, B4GALNT4, CCNB1, CENPF, CENPN, COL1A1, COL1A2, CSE1L, DDX21, E2F3, ISYNA1, LRP8, MAD2L1, MCM4, MCM7, MELTF, MYO1B, OAS2, PCLAF, PCSK9, PLPPR4, PODXL, PRKDC, PROSER1, RAB3B, SKA1, SLC1A5, TMEM63A, TNFRSF10B, UNC13A, VCAN

Column: mmc1.docx-3-Target_symbol; mmc1.docx-3-Target_ensembl
Genes (9): BUB1, CCNB1, DSN1, LMNB2, MTHFD2, MYO1B, POLQ, RACGAP1, STC2
